Source: Rummagene, which extracts columns of genes from supplementary tables. Genes are given as human symbols even where the study used another organism, and not in the table's order.

Genes (20): RPL13A, CCR5, CCR1, CCL5, PF4, CXCL11, CCL8, CCL1, CCL17, CCR3, CCR2, CXCL10, CCL22, CCL3, CXCL16, CCL4, CCL7, CXCL12, CXCL9, CCL19
Column: elife-56554.nxml--Chemokine
Caption: CCL1CCL3CCL4CCL5CCL6CCL7CCL8CCL9/10CCL12CCL17CCL19CCL22CXCL4CXCL9CXCL10CXCL11CXCL12CXCL16Chemokine receptorCCR1CCR2CCR3CCR5Housekeeping geneβ2-microglobulinRPL13A

Paper: PMC7669268
